Paper: PMC9699667
Gene lists read by software from the paper's tables and supplementary files (Rummagene). Names were converted to human gene symbols, whatever the organism studied; row order is not kept.

Column: sciadv.ade6844.nxml--Unnamed_0
Caption: EDTA. Cells were stained with antibodies from Thermo Fisher Scientific, BioLegend, and BD Biosciences (**Table 2**)  Flow cytometry antibodiesAnti-mouse antibodiesCD11cT-betIgDIFNγTNFαIL-10IL-17ACTLA4PDL1PD1IDOFasCD27CD45CD4CD8FoxP3CD3eIL-6GM-CSFBAFFAnti-human antibodiesCD21CD20
Genes (13): IDO1, CR2, CD27, TNFSF13B, CD8A, CD4, IL10, IL17A, IL6, CTLA4, PTPRC, TBX21, CD274
